Paper: PMC11285201
Gene lists read by software from the paper's tables and supplementary files (Rummagene). Names were converted to human gene symbols, whatever the organism studied; row order is not kept.

Column: 13059_2024_3348_MOESM2_ESM.xlsx-Table_S1-Unnamed_15
Genes (6): C3 C4A C6 C2 C7 C5
